Paper: PMC2877155
Gene lists read by software from the paper's tables and supplementary files (Rummagene). Names were converted to human gene symbols, whatever the organism studied; row order is not kept.

Column: v1.xml-Table-STAT3_activators
Genes (8): IL6 EGF CNTF BDNF EPO NGF LIF IGF1
